Source: Rummagene, which extracts columns of genes from supplementary tables. Genes are given as human symbols even where the study used another organism, and not in the table's order.

Genes (328): ABCA1 ACTA2 ADAR AEN AIM2 AKT1 APAF1 APOL6 ARIH1 ASPRV1 ATF2 ATF3 BAK1 BATF2 BAX BCL2 BID BST2 BTN3A1 C1QA CAMK2A CAMK2B CAMK2D CAMK2G CASP1 CASP3 CASP8 CASP9 CBL CCL8 CD63 CEACAM1 CHMP5 CHUK CIITA CMPK2 CMTR1 COP1 CPT1B CREB1 CRK CRKL CXCL10 CXCL9 CXCR3 CXCR4 CYBB CYCS DDX60 DHRS9 DHX58 DNAJA3 DNAJC3 DRAP1 DTX3L DYNLT1 EIF2AK2 EIF4A1 EIF4A2 EIF4A3 EIF4B EIF4E EIF4E2 EIF4E3 EIF4EBP1 EIF4G1 EIF4G2 EIF4G3 EPSTI1 ETV7 FADD FBXO6 FLNB FYN GAB2 GADD45B GALM GBP1 GBP2 GBP3 GBP4 GBP5 GBP6 H4C9 HELZ2 HERC5 HERC6 HES4 HLA-B HSH2D HSPA1A HSPA1B ICAM1 IDO1 IFI16 IFI27 IFI27L1 IFI27L2 IFI30 IFI35 IFI44 IFI44L IFI6 IFIH1 IFIT1 IFIT1B IFIT2 IFIT3 IFIT5 IFITM1 IFITM10 IFITM2 IFITM3 IFITM5 IFNA1 IFNA10 IFNA13 IFNA14 IFNA16 IFNA17 IFNA2 IFNA21 IFNA4 IFNA5 IFNA6 IFNA7 IFNA8 IFNAR1 IFNAR2 IFNB1 IFNE IFNG IFNGR1 IFNGR2 IFNK IFNL1 IFNL2 IFNL3 IFNL4 IFNLR1 IFNW1 IFRD1 IFRD2 IGF2BP1 IKBKB IKBKG IL10RB IL18 IL1B IL6 IRF1 IRF2 IRF2BP1 IRF2BP2 IRF2BPL IRF3 IRF4 IRF5 IRF6 IRF7 IRF8 IRF9 IRGC IRGM IRS1 IRS2 ISG15 ISG20 ISG20L2 JAK1 JAK2 LAMP3 LCK LGALS3BP LGALS9 LHFPL2 LIN9 LY6E MAP2K3 MAP2K6 MAP3K1 MAP3K7 MAPK14 MAPK3 MAPKAP1 MAVS MDK MED14 MLST8 MOV10 MT1A MT2A MTOR MX1 MX2 NBN NCOA7 NDUFA13 NEDD4 NFKBIA NOS2 NT5C3A NTNG2 NUB1 OAS1 OAS2 OAS3 OASL OTOF PARP10 PARP12 PARP14 PARP9 PDCD4 PHF11 PIAS1 PIAS3 PIK3CD PIK3R1 PIK3R2 PLCG1 PLSCR1 PML PPM1B PRDM1 PRKCD PRKRA PRMT1 PSMB8 PSMB9 PSME1 PTPN1 PTPN11 PTPN2 PTPN6 PTPRC PYHIN1 RAC1 RACK1 RAF1 RAP1A RAPGEF1 RB1 REC8 REG1A REL RELA RHBDF2 RIGI RNASEL RNF213 RPS6 RPS6KA4 RPS6KA5 RPS6KB1 RPTOR RSAD2 RTP4 SAMD9 SAMD9L SCO2 SERPING1 SIGLEC1 SOCS1 SOCS3 SP100 SP110 SP140 SPATS2L SPI1 SRBD1 STAT1 STAT2 STAT3 STAT4 STAT5A STING1 SUMO1 TAB2 TAP1 TAP2 TCN2 TDRD7 THAP12 TIMM10 TLR3 TMEM140 TMEM233 TNF TNFAIP6 TNFRSF1A TNFSF10 TOR1AIP2 TOR3A TP53 TRAF2 TRAF3 TRAF5 TRAF6 TRAFD1 TRANK1 TRARG1 TRIM21 TRIM22 TRIM25 TRIM34 TRIM38 TRIM5 TRIM56 TRIM6 TSHB TXNRD1 TYK2 TYMP UBA7 UBE2E1 UBE2L6 UBE2N UNC93B1 USP18 VAV1 WARS1 WT1 XAF1 ZAP70 ZC3HAV1 ZNF684 ZNFX1
Column: supp_gr.265249.120_Supplemental_Table_S8.xlsx-genesets-Unnamed_1
Caption: Supplemental Material

Genes (277): ACTA2 ACTN1 AFF3 AGMAT AIM2 AKAP13 ALDH5A1 ALPK2 ANKRD35 ANKRD55 ANKS1B ARHGAP10 ASAP1 ASB2 ASCL2 ASF1B ASPM ATP6V1D ATP9A AURKA AURKB BATF BAZ2B BCAS4 BCAT1 BCL6 BIK BIRC5 BTLA BUB1 CARHSP1 CARNS1 CASP3 CASP9 CAV1 CBLB CCDC50 CCNA2 CCNB2 CCNF CD200 CD38 CD79A CDC20 CDC45 CDCA5 CDCA7 CDK5R1 CDK6 CDKL2 CDKN3 CDT1 CEBPA CEMIP2 CENPA CENPM CENPN CEP55 CHI3L2 CKS1B CKS2 CLINT1 CNIH1 COL6A3 CORO1B CPA5 CTLA4 CTTN CXCL13 CXCR4 CXCR5 CXXC5 DCUN1D3 DDIT4 DLGAP5 DUSP2 DUSP6 EGR2 ELAPOR1 ERMP1 F2R FAAH2 FABP5 FAM110A FAM167A FAM43A FBLN7 FBXO33 FEN1 FHIP2A FHL2 FKBP5 FYN GADD45G GAPDH GFI1 GFOD1 GINS2 GK GLCCI1 GNG4 GPR19 GRAMD2B GSE1 H1-0 H2AZ1 H2BC5 HECW2 HES4 HES6 HEYL HIF1A HMMR ICA1 ICOS ID3 IFNAR2 IGFBP4 IKZF3 IL21 IL2RB IL6R INPP1 INSIG1 IRAG2 IRF4 ITM2A JARID2 KCNK5 KIAA1671 KIF2C KIFC1 KPNA2 LAG3 LAT LBH LGMN LHFPL2 LIMS1 LIMS2 LRRC1 LTA MAF MAGEH1 MAPK6 MAPKAPK3 MBOAT1 MCM2 MCM4 MCM6 MELK MERTK MT1E MTUS1 MYB MYH10 MYL6B MYO5A NAB1 NAP1L4 NCALD NCAPG NDFIP2 NEK2 NETO2 NFATC1 NMB NR3C1 NUCB2 NUDT7 NUSAP1 ODC1 ORMDL3 P2RX5 P2RY11 PAQR4 PASK PCLAF PCNA PDCD1 PFKFB3 PGAM4 PHACTR2 PHGDH PLCH2 POMT1 PON2 POU2AF1 PPP1CC PPP1R16B PPP2R5C PRKCZ PTPN11 PTPN13 PTPN2 PTPN7 PTTG1 PVALB PYHIN1 QPRT RAB11FIP1 RAB27A RAB37 RACGAP1 RBBP8 RDH10 RETREG1 RFC5 RILPL2 RNF19A RPL39L RYR1 SAT1 SCD SCGB3A1 SELENON SERP2 SERPINE2 SERTAD2 SFXN1 SGCE SGPP2 SH2D1A SH3RF3 SH3TC1 SHISA2 SIPA1L2 SIRPG SLC25A46 SLC29A1 SLC7A5 SLC9A9 SMPDL3A SOCS1 SPSB1 SRGN SRPK2 SSH2 ST8SIA1 STK39 STMN1 STX11 SYT11 TBC1D4 TENT5C THADA TIAM1 TIGIT TIMP2 TJP2 TK1 TM2D3 TMEM64 TNFRSF18 TOGARAM2 TOP2A TOX TOX2 TP53INP1 TRAF3IP2 TRIB1 TRIB2 TRIM32 TRIM8 TSHR TSPAN5 TYMS UBE2C UBE2E3 UBE2G1 UHRF1 VOPP1 VWA5A WSB2 ZC2HC1A ZFP91 ZFPM1
Column: supp_gr.265249.120_Supplemental_Table_S8.xlsx-genesets-Unnamed_2
Caption: Supplemental Material

Genes (265): AARD ACTA2 ACTG2 ADPRH AHRR AKIP1 AMZ1 ANKRD33B ANKS1B ASF1B ASPM ATP1A3 ATP1B1 AURKA AURKB BACE2 BASP1 BATF BCAS1 BFSP2 BIRC5 BMPR1B BUB1 BUB1B C4orf50 C5AR2 CC2D2B CCNB2 CCR1 CCR10 CCR3 CCR8 CCRL2 CD101 CD70 CD74 CD80 CD93 CDC20 CDC25A CDC45 CDCA2 CDCA5 CDHR3 CDK14 CDKL4 CDKN2A CDT1 CEND1 CENPA CENPE CENPF CENPM CENPW CEP128 CEP55 CHRNA6 CHST7 CIITA CIT CKAP2L CLDN4 CLNK CLSPN COL9A2 CPE CPNE2 CREG2 CSF1 CSF2RB CTLA4 CTNNAL1 CTTNBP2NL DCP1B DEPDC1B DEXI DLGAP5 DOCK6 DOK2 DSCC1 DTL DUSP10 DUSP4 E2F2 E2F7 E2F8 EEF1A2 ENTPD1 ETV7 EVA1B EXO1 F5 FAIM2 FAM110C FAM111B FAM124B FAM174B FANK1 FLVCR2 FOXP3 FUT7 GEM GFRA2 GINS2 GPR19 GPR55 GREB1 GTSE1 H2BC13 H2BC9 H3C10 HACD1 HAP1 HDAC9 HES1 HIP1 HJURP HLA-DMA HLA-DMB HLA-DOA HLA-DPA1 HLA-DPB1 HLA-DQA1 HLA-DQA2 HLA-DQB1 HLA-DQB2 HLA-DRA HLA-DRB1 HLA-DRB5 HMCN1 HMOX1 HOXB7 HPGD HS3ST3A1 IL10 IL12A IL17REL IL1R2 IL2RB IL7 IRAK3 JAKMIP1 KCNMB1 KHDC1 KIF15 KIF18B KIF23 KIF4A KIFC1 KNL1 LAIR2 LAYN LIN7A LMCD1 LRG1 LRRC2 LRRC32 MACC1 MCM10 MCM4 MELK MEOX1 METTL27 MGST2 MKI67 MND1 MPST MYBL2 MYL6B MYOF NCAPG NCF4 NEIL3 NEK2 NIBAN1 NINJ2 NTNG2 NUSAP1 OAS1 OGN OLFM2 PAQR4 PBK PCDH1 PCLAF PDE4A PIK3R3 PLEKHG1 PLS3 PMCH PNMA5 POLQ PRDM1 PRR11 PSD3 PTGS1 PTMS PTTG1 RAB31 RAD51 RASGRP4 RHOXF1 RRM2 RYR1 SAPCD2 SCG5 SDC4 SELPLG SEMA3G SGMS1 SH3RF2 SHTN1 SKA1 SKA3 SLC1A1 SLC1A4 SLC1A5 SLC22A13 SLC25A35 SLC29A1 SLC2A8 SLC35E4 SLCO4A1 SPATS2L SPC24 SPSB1 SRGAP2 SRGAP3 ST8SIA6 STAC STAM STRIP2 STX11 STX1A TBX20 TENT5C TEX14 TGFB1I1 TK1 TMEM108 TMT1A TNFRSF13B TNFRSF19 TNFRSF1B TNFRSF8 TNFRSF9 TOGARAM2 TOR4A TOX TPX2 TRIB1 TRIM71 TROAP TSHR TTYH3 UBE2C UCK2 UTS2 VANGL1 VAV3 VDR WSCD2 XYLB ZBTB32 ZC3H12C
Column: supp_gr.265249.120_Supplemental_Table_S8.xlsx-genesets-Unnamed_3
Caption: Supplemental Material

Genes (152): A2M ABI3 ADAMTS10 ADGRG1 ADGRG5 AEBP1 ALOXE3 APBA2 APOBEC3H ARAP3 ARHGAP26 ATP10A ATP9A BPGM C1orf21 CARMIL3 CCL4 CCL5 CCNB1 CCR5 CD200 CD300A CDC6 CDCA7L CEBPB CELA1 CHI3L2 CIMAP2 CMC1 COL6A2 CST7 CTSW CXCR3 CYRIA DCBLD1 DHRS3 DKK3 DOCK3 DTHD1 E2F3 EDAR ENC1 ENG ENPP4 EOMES EPB41L3 EPS8 F2R FBP1 FCRL6 FGF9 FGFBP2 FLT4 GAB1 GBP4 GBP5 GFI1 GNGT2 GNLY GPR160 GSE1 GZMA GZMB GZMH GZMK GZMM HAVCR1 HEATR9 HOPX ID2 IFI27 IFNG IGF1R IL18RAP IRF8 ITGAM KCNQ5 KIAA1671 KLRG1 KRT72 KRT73 LAG3 LAIR1 LAMP3 LGR6 LPAR3 LUZP1 LYAR MCTP2 ME3 MS4A1 MTUS1 NCALD NKG7 OAF OBSCN PACSIN1 PDE9A PDGFB PDGFD PLAC8 PLCB1 PLK1 PLSCR1 PTCH1 PTGDR PTPRM PZP RAB25 RASGEF1A RASGEF1B RASGRF2 RBM11 RCAN2 RUSC2 S100B S100PBP SAMD3 SCNN1A SH3RF3 SIPA1 SLAMF7 SLC27A3 SLC4A4 SMAGP SNTB1 SOX13 STAP1 SYNM TARP TBKBP1 TBX21 TFCP2L1 TSHZ1 TSHZ3 TSPAN33 TXK TYMS TYROBP UBE2E3 UNC13B USP28 VNN2 WHRN XCL1 YARS1 YES1 ZBTB49 ZCCHC18 ZNF618 ZNF844 ZNF853
Column: supp_gr.265249.120_Supplemental_Table_S8.xlsx-genesets-Unnamed_4
Caption: Supplemental Material

Genes (260): ACP5 ACVR2A ADGRB2 ADGRE1 AFAP1 AK5 AKAP12 AKTIP ALS2CL ANAPC2 ANKRD18A ANKRD55 AR ARHGAP21 ARHGAP32 ARHGEF4 ARID5B ARMCX4 ASAP3 ASPH ASPM ASTL ATP1A3 ATP6V0A1 ATXN7L1 AXIN2 BBLN BCAT1 BLOC1S3 BMERB1 BUB1 C14orf132 C3orf52 CACNA1I CADM1 CASZ1 CCDC124 CCDC141 CCND1 CD200R1 CD5 CD79A CDC50B CDHR3 CDK2AP2 CDO1 CENPF CERS6 CHERP CHGB CHN2 CHRNA6 CHST2 CIT CLIP3 COL1A1 COL9A2 COTL1 CPA5 CPNE2 CSGALNACT1 CTNNBIP1 CTSL CUBN CYBRD1 CYP4F12 CYSLTR1 DBNDD1 DCLRE1B DENND5A DIP2B DIP2C DMWD DPF3 DRG2 DRP2 DYNLT4 EBF1 EDN1 EGR2 EGR3 EPHA1 EPHA4 FAAH2 FAM117B FAM169A FANCI FBLN5 FGFR1 FGFR2 FHIT FILIP1L FIS1 FKBP8 FNIP2 FXYD5 GAB2 GALT GATA3 GBGT1 GCNT1 GCNT4 GCSAM GIMAP2 GLB1 GMNN GOLGA7B GPX4 GRAPL HAPLN3 HPGDS HRH2 HTR2B HVCN1 ICOS ID3 IFNGR2 IKBKB IKBKE IL17RB IL2 IL4R IL5RA IL6R IL6ST INF2 ITPRIPL1 JUNB KALRN KATNIP KCNC3 KLF7 KLHL3 KRT1 LCOR LEF1 LGALS9 LIMA1 LIMS2 LPAR5 LRRC8D LYPD3 MARCKSL1 MFHAS1 MORC2 MORC4 MPIG6B MRTFB MSH2 NABP1 NBPF15 NBPF9 NCAPH NDFIP2 NEFL NEK6 NET1 NINJ2 NLRP2 NOMO2 NR4A3 NRIP3 NRN1 OTUB1 PACSIN2 PAFAH1B3 PARP12 PARVB PASK PDCL PDE8A PDLIM1 PKIA PKP2 PLXDC1 PLXNA4 POLR1A POLR2I PPP1CA PPP1R26 PPP1R3F PRC1 PRKCA PRR5L PTGDR2 PTK2 PTPRN2 PYGM RAB30 RAB8B RAMP3 RBM47 RFX8 RGS12 RHBDD2 RHOF RNF214 RPS5 SARDH SCML1 SDK2 SEC14L2 SELENON SELL SELP SESN3 SH2D4A SH3PXD2A SHMT2 SIL1 SLC14A1 SLC22A23 SLC25A33 SLC2A3 SLC36A1 SLC40A1 SLC9A7 SLC9A9 SLFN11 SNED1 SORL1 SPATC1L SRGAP2B SRGAP3 STUM SUSD4 TADA2A TCEA3 TCP11L2 TDP2 TECPR1 TEX38 TIGIT TLR5 TMEM154 TMIE TNFRSF11A TNFSF11 TOM1 TPCN1 TPCN2 TPX2 TRIM2 TRIM62 TTN UBXN7 UCHL3 USP36 UTP4 UTS2 VANGL1 VTA1 YBEY ZBED6 ZBTB16 ZDHHC23 ZNF512B ZP1 ZSCAN32 ZSWIM1
Column: supp_gr.265249.120_Supplemental_Table_S8.xlsx-genesets-Unnamed_5
Caption: Supplemental Material

Genes (210): A1BG ACAP1 ACTN4 ADAM12 ADPRH AFDN ALDOC ALOX5AP AMPD2 AMY2B ANKS1B ANO9 ANXA2 AP1G2 ARFGAP1 ARHGAP31 ATG2A B3GNT5 B4GALT5 BAD BCAT2 C2orf76 CAMTA1 CAPG CCNG2 CCR6 CD109 CD58 CDC42BPB CDCA7 CHN1 CKS2 CLDND1 CLU CORO1B CORO2A CPNE7 CRIP1 CRIP2 CRY1 CSTPP1 CTLA4 CTSH CTTNBP2NL DECR2 DENND3 DGKA DPM3 DSE DUS3L DUSP4 DYNLL1 DZIP3 EED ELK3 EMP3 EPHB6 EVC2 EZH2 FAM13A FAM241A FAM53B FAS FLNA FNBP1L FOXP3 FRG1 FRY FURIN FUT7 GABBR1 GADD45GIP1 GLUL GNA15 GNB2 GNRH1 GPR15 HDAC10 HK1 HLF HPGD HRH4 IL1R1 IL2RA ILK IMP4 INPP5F ISG15 ISYNA1 JAKMIP1 JAKMIP2 JPT1 KATNAL1 KCNN4 KIFC2 LENG8 LGALS1 LGALS3 LMF2 LMNA LMO4 LPAR6 LRP12 MAF MAN1B1 MAP1S MAP3K4 MAPK11 MCF2L2 MCRS1 METTL21A MICAL2 MLF1 MOB2 MOSPD2 MRPL34 MRPL41 MVP MYO18A MYO1G NBEAL2 NDUFA13 NDUFB7 NEDD4L NIBAN1 NME6 NPDC1 NPHP4 NR1D1 OGG1 OPA3 OSBPL1A PDCD5 PER3 PFKFB3 PFKL PHLDA1 PHTF2 PIDD1 PLCD1 PLEC PLEKHF1 PLEKHG1 PLP2 PNKP POLR2L POLR3K PPARG PPP1R14B PROK2 PSMD4 PTPN13 RAB11FIP5 RABAC1 RAPH1 RARG RCBTB2 RELT RFXANK RNF166 RNH1 ROGDI RORA RORC RRP12 S100A11 S100A4 S100A6 SBF1 SDC4 SETD7 SH3TC1 SIGIRR SOCS2 SOS1 SPATS2L SPSB1 SSBP4 ST6GALNAC2 STX1A SYNE3 SYNGR3 SYT11 TBC1D4 TBXAS1 TEC TM9SF1 TMEM273 TMSB10 TNFRSF9 TOR1A TRAPPC5 TRIM35 TRIM59 TSHZ2 TSPO TTYH2 TYMP USP46 VCL VPS37C WIPI1 WNT10A XRCC3 ZBTB7B ZC2HC1A ZC3H12D ZFYVE28 ZNF668 ZNRF1
Column: supp_gr.265249.120_Supplemental_Table_S8.xlsx-genesets-Unnamed_6
Caption: Supplemental Material

Paper: PMC8015858
